Paper: PMC9124124
Source: Rummagene, which extracts columns of genes from supplementary tables. Genes are given as human symbols even where the study used another organism, and not in the table's order.

Column: ECAM2022-7776403.nxml--Target_gene
Caption: and core common protein targets (AKT1, TP53, CASP3, EGFR, and TNF) are shown in **Table 4**  Docking results of core bioactive compounds and core common targetsAKT1TP53CASP3EGFRTNF
Genes (38): ABCB1, AHR, AKR1B1, AKT1, APC, AXL, BCL2, CA4, CASP3, CYP19A1, DNMT1, EGFR, ESR1, GSTP1, HIF1A, IKBKG, IL2, IL6, IMPDH1, INS, MMP1, MMP2, MMP9, NEK2, NOS2, PCNA, PIK3R1, PPARG, PTGS2, RB1, RPS6KA3, SERPINE1, SLC5A2, TERT, TNF, TP53, TYR, VEGFA

Column: ECAM2022-7776403.nxml--Compounds
Caption: and core common protein targets (AKT1, TP53, CASP3, EGFR, and TNF) are shown in **Table 4**  Docking results of core bioactive compounds and core common targetsAKT1TP53CASP3EGFRTNF
Genes (5): AKT1, CASP3, EGFR, TNF, TP53
